Source: Rummagene, which extracts columns of genes from supplementary tables. Genes are given as human symbols even where the study used another organism, and not in the table's order.

Genes (2121): GJC1 GIMAP6 LRRC37A2 UNKL ZNF514 MS4A6A CSF2RA GBP5 EDNRA PROM1 HAUS5 PSRC1 SIMC1 TSKU ZNF696 ZNF718 GGT5 RAB15 IKZF1 SPATA18 CASP4 MPEG1 PSD3 WDR62 GINS1 CDK2 LRRC25 KLF2 KIF23 CSF3R EGFL6 MYLK DAAM1 RGCC ZBTB37 ZSCAN26 DLG1 FOLR2 ANKRD36 CSDC2 FBXO32 SEZ6L2 SORBS1 GYPC CEP83 ERCC6L PHIP KMT2C RAB23 POGZ TASP1 RAD54L GZMK CD24 SERTAD4 CMTM7 GRIN2A PTPN3 HSD11B1 PRR5 CXCL16 C3AR1 MYOC SEMA5A CNN1 FANCL CBX1 EME1 UBXN2B S100A11 AKAP1 ZNF471 TMEM97 SLCO2B1 RNPC3 DOCK3 CLDN11 KIF4A ENG KATNAL1 CEP57 TMEM255A NRROS CCL2 EVI2A BTK TRPS1 PSMB10 CD247 CD28 MNDA ZNF510 CD4 UCP2 LUC7L3 PAXIP1 UPP1 ZNF623 CLMP PRP4K MTCL1 PLA2G2A NNT COL21A1 LRP12 ZFP62 DEPDC1B CEP85 SATB2 NINL EVI2B KRABD2 VSIG4 LONRF2 TMEM176A FAM161A PABPC4L CDC20 ZRANB2 RPA1 TFPI EPM2AIP1 THBS2 CSPP1 LDOC1 LY86 KIF2C B3GAT2 SLC7A7 SH3TC1 ARG2 IGSF6 MT1F STX17 C5orf34 ZNF302 GZMH FCGRT S100B RRM2 TENM1 AMPD3 IMPA1 IRF1 THSD4 KIAA1586 E2F7 ZNF793 VAV1 S100A8 IPO7 SREK1 DPY19L4 NRXN3 NKX2-5 TBCCD1 PCDH10 ALOX5AP INTS2 POLR2B ISG20 ZNF738 HSF2 ITGB1BP2 OLFML1 MORC3 DAB2 SHROOM3 SLC12A2 DLX1 CHML AGO2 FBXL7 CCRL2 ITGA8 TUBGCP3 MSANTD2 SELPLG MYOCD ACTA1 ZFP3 NEFM KIF18A CCDC80 IGLL5 KLF4 SQLE ZNF569 ELN NBPF1 MEF2A ST6GAL2 KIF14 PHKA1 COL5A3 FCGR2A TMEM245 ZNF682 WWTR1 PHF2 IGSF3 ESPL1 CCNB1 BIN2 LRRCC1 SCML2 ARMCX4 TIPIN SMARCC2 MX2 PTPRC IGFBP6 TNFSF13B FNBP1L ZNF334 PPP1R14C RAC2 STAG1 HMGCR RAB20 GZMA MMP16 KCNN2 TCEAL7 CCL21 C16orf54 PHF11 MIS18BP1 TRAF5 ZBTB8A NINJ1 CD2 ATP7A ZNF45 KDM3A ZNF182 CTSZ PODN TMEM106C HTR2B KIF11 PPM1D COL2A1 HK3 ZNF529 SNX16 MIER3 BCL9 JPH2 CD248 ZNF587 MELK ABCG1 FZD6 CAND2 UBN2 PLCB4 ZNF140 TNFRSF12A AIF1 COXFA4L3 SOCS3 DDX55 CEP78 CEBPB NHS ZNF318 SERPINF1 CR1 ZNF618 ZNF548 G0S2 FCER1G RMND5A CPVL LCK ACP2 AJUBA TNFSF8 SMCHD1 CENPE SETD5 PARP8 PPIP5K2 IQGAP3 CXADR ZMAT1 APOC1 MPRIP TRRAP TCF19 C21orf91 CD52 HLA-DOA S1PR3 ZKSCAN1 SRPX SUPT16H RNF150 PPWD1 FOXM1 EPHB1 GON4L HLA-DPB1 STRBP SUZ12 CH25H TMF1 LILRB5 TMTC2 CLCN5 CDCA3 LAIR1 RICTOR BUB1 ZFAND1 SETMAR NRN1 GJA4 PAWR EOGT ZNF439 CEP192 EMP1 C4orf46 KCNT2 POGK EIF2S3 NCAPG AKT3 PPP1R3C VLDLR PRC1 ZNF700 HACE1 CREBZF GID4 INHBA AGL PCSK1 SCARA5 BRD10 AHCTF1 RBBP7 OS9 POU2F1 POT1 ZNF621 AFF3 TCF12 BLVRB CHRDL2 ANKRD36B KIF20B VPS13A RHOH IL2RG ACKR1 S100A9 ATG2B QSER1 HCST CDKN2A TMEM176B SMCR8 RAD51AP1 PSPH HCLS1 N4BP2 G2E3 CDC23 CDKN1B OLFM1 SHPRH DZIP1 MPHOSPH9 HMGB2 NNMT CKAP5 BMPR1A DDR2 HP1BP3 ALOX5 TOP3A KDELR3 PMS1 SETD2 C1QC CCNA2 FAT3 GPATCH1 RIMS2 PM20D2 CALB2 FPR1 EPB41 LSP1 KANSL1L FGD3 NPNT TNRC6C PDE4D ZNF75A ZFP36 NDE1 BLM LRRC15 DSN1 FIGNL1 ADAM28 ITGAL UPF3A KIZ CPM NASP DIRAS1 IGF1R PLAAT3 MEIS2 NIPBL TNFRSF1B IPO9 SIRAL2 EVA1B TEAD3 HLA-B AADAT CHAF1B NKX2-2 ZSCAN31 CEP44 APOE FBXO43 PDPN PAQR4 ZNF395 C5 CLEC11A FZD3 SNX20 IL18 MPP7 ARHGAP5 IRF5 ZCCHC14 PLEKHH2 SLC22A3 GPIHBP1 PBX1 ZNF93 RCN3 PRUNE2 MARCO THY1 TMT1B CENPL PPM1E LPP NNAT DDIAS TMEM200B RAI1 CXCL3 TANC1 ZC3H13 LILRB4 ZNF827 CD69 DEK CAP2 RNF182 MAP1B CRTAC1 NPTX2 JDP2 PDCD7 CENPK DOK2 MEX3B ARHGEF26 DIXDC1 ZNF627 CDIN1 LGMN MAP4K5 CTDSPL2 CCL5 SLC31A2 FAM120C SPIN4 TSPAN13 CDC45 ZNF441 CTSB ZNF500 CCL20 JRK TIMD4 ZC3HAV1L TCERG1 TSPAN33 COPZ2 SPON1 MLLT11 SMAD4 TNMD UCHL1 ITGB2 ZMYM2 CENPH IRAG2 TNRC18 SYNPO2 KCNJ5 CPNE3 IFI27 THOC2 WFDC2 SIRPA TOP2B VPS13B AEBP2 TBL1X PPFIA4 MMP19 PCDH12 BST2 NICOL1 PHLPP1 NUP205 CFH FCN1 CTPS2 IRF8 FERMT2 ZKSCAN8 GART DCUN1D2 BCOR ANKRA2 PAK3 PNN YTHDF3 PEG3 CD300LF CPXM2 TRAPPC2 ZFP30 JUNB AMOTL1 FAM185A CDK1 SCO2 PHF6 SMC2 FLRT3 KANSL1 AURKA KNTC1 BEX2 STAB1 PLXDC1 DZIP3 DLG5 PLEK FANCE CSF1R XPO5 THAP5 SENP7 CD84 SKP2 RIC8B NONO UHRF1 RARRES2 NUP160 NEURL2 CCP110 INTU LRIG2 POLQ MDN1 CD40 SLC26A7 TLE2 LYL1 FCGR2B PTPN6 KLHL13 UBAP2 CD3E CRIP1 PARVG SIN3A CDC42EP5 RASL11B POLA1 DDHD2 ZNF14 ACE WEE1 C1QA SERPINB1 GPR183 GDAP1 ZNF445 TROAP CENPN CSPG4 SIGIRR PRR11 ICAM1 PHF3 CDK8 EDC4 ARHGAP30 SOX11 POPDC1 ABRACL ZC3H14 DST PALB2 RB1CC1 SRGN SNED1 LYRM7 IL17RD BCL2A1 CDYL SPOCK2 SOCS7 AKAP5 PARP2 ARL10 NEDD1 LRRC32 ZNF850 EPSTI1 DMD SLMAP LCP1 CLEC2B MAGEF1 MTF2 NUDT21 KLRB1 TYMS ADAM22 PPP1R3E IREB2 TOP2A AVL9 NAB1 S100A6 ZNF605 SLC2A5 NUSAP1 HMG20A NR1H3 ZNF83 CPA3 CKAP2 KAT6B APBB1IP GPR65 SPINT2 ADAMTS2 METTL1 FMO1 NFAT5 CD37 AKAP10 GPR34 XPO7 SLAMF7 DDX11 FDCSP SLA APOOL TFDP1 KCNH2 CYTIP MKLN1 FOSB ECSCR CD55 MT1E ADIPOQ PLCXD1 ZNF615 TNFAIP2 TNFSF10 FOXK1 PRPF3 IFI35 CHM NID1 LILRB1 FANCD2 THBD ZNF260 MATR3 ADAMTSL4 MGA DOCK2 ZC3H7B MED1 STEAP1 ZNF432 CDCA8 CERCAM RNASET2 CYBB SMC1A LYZ MYO9A GMFG CST7 NKG7 PHF14 ANGPTL4 DENND2B PSTPIP1 GNB5 KLHDC7B TNFAIP6 PYCARD CDCA7 GPALPP1 FBXO9 GPRASP3 HEY2 ZNF326 PAPSS2 CALD1 CENPF MYH11 SMIM13 SLPI PKN2 SSX2IP SMAD9 SKIC3 RPE65 RYR3 SNX13 MT1G ADRA2A LRRN4CL COX7A1 C7 EPPK1 SERPINB9 SMC4 CREBBP MYH10 CSTA ACAT2 NUBPL GORAB TRIP13 SLC38A5 HAVCR2 IGFBP4 IGSF9B HSPB3 RAMP1 IDO1 C3 IGFLR1 NEIL3 SRFBP1 PROCR GIMAP4 ADCY5 CCDC117 ZNF300 C3orf70 OLFML2B CERS6 HLCS TBX3 LRP6 HMGXB4 IRS2 FAM8A1 TMSB10 SRPK1 ZNF532 ZNF559 LAMA3 MAGI1 TAF1A PCSK1N SECTM1 CYTH4 FOXF1 GPR160 PTGES NTF3 NCKAP1L FCGR2C UBA2 ITGAM SLAMF8 TACC2 TTC32 CD300C LMO2 ZNF512B NUCKS1 NBL1 SPC24 ASB5 SYNM TTK HMMR NCAPD3 PIP5K1A ZNF496 MYSM1 ARB2A HSPA6 SFRP2 LGALS2 C18orf54 DHX15 CTPS1 YEATS2 NFATC2 RRAS ZNF782 LYN NCAPD2 NCAM1 PANK3 CENPU DYNC1LI2 CKS2 SMC3 MICAL3 ZNF146 FGFR2 GPR171 AGPAT5 PCMTD2 MYO1G PLBD2 RBP7 MTMR12 TRIM52 BRD8 CFL2 MAP4K3 TCEAL2 NEO1 PDE8B CXCL1 RFC4 LGALS3BP LRIF1 NTN4 FPR3 ARHGAP6 LMTK2 TRIM23 NAP1L3 GEMIN2 FEN1 ZNF430 RHOG KPNA5 SALL1 SMAD5 MCM2 PLK4 RBM47 ZNF227 PTPRF APOL3 USP37 TOPORS RAVER2 NPAT ZNF286A PTAFR RAD21 B3GALNT2 PALLD MS4A7 SLC35D1 MLLT10 KLHL20 HSD17B6 PREPL SLC5A3 RNASE1 SIGLEC1 SYK CFB KLHL42 BNC2 CBX2 SLC15A3 PHF19 SPECC1 EXOSC2 PABPC1L PGM5 STK38L TJP2 PI3 CXCL6 SCN1B TADA1 PMAIP1 NAAA IL2RB C8orf88 GRIK5 S100A16 FLVCR1 ICE1 VAMP5 ZMYM3 CCNE2 RELB ZC2HC1A CARD6 CDON CCDC69 JADE3 GPM6B HAUS6 DNA2 AURKB POLE XPNPEP2 SALL2 CCL18 ZNF518A ZNF711 TBC1D32 XPO1 DBF4 MSH6 UBR5 GFM2 IFT81 PRKDC TPD52L1 FLCN CHST7 CXCL8 ZNF322 PCDHGC3 SRSF10 ZNF550 MSH2 C21orf58 PRRT2 DIAPH3 CLEC4G SLC16A1 SACS ZBTB10 DLGAP5 F13A1 MTMR11 TBC1D10C TTI1 S100PBP ACVRL1 CCNT2 TSLIG3B FCGBP U2SURP TWIST2 CSF1 RBBP4 FOXN3 TNNT3 MTCL2 TXNDC16 TNC CMKLR1 SLC25A40 TAF5 FBLN1 ACKR3 PRF1 LAPTM5 VIRMA PRPH OTUD6B DACT3 PCNT CHD9 LRPPRC PLBD1 NCF2 DUSP2 PDE5A WDR76 ATAD2B BRIP1 CHD2 E2F3 UBE2C LTB MT1X C1QB IGFBPL1 IL1B MICU3 GKAP1 YPEL1 ZNF736 STAT4 TNKS ZNF431 CST3 ECT2 LHX2 CADM1 PHF20L1 UBE3A ARID1B ARHGAP42 CCNB1IP1 CEP76 TMPO MILR1 GNA15 SKAP1 CEBPD CRNKL1 C9orf40 GPSM2 ZNF385A FOXG1 F3 BEND5 RBP4 ZXDC NUF2 NFYA HMOX1 TIPE2 KLHL28 CCL4 ZNF397 ZNF507 RACGAP1 UNC5D SMOC1 ELAVL2 E2F8 DENND4C UHRF2 ADAM19 NR2C2 CYBA POLK BEX1 RARRES1 C5orf24 TRIM45 DNMT3A DEPDC1 HEATR1 ATRX KIF2A CASP8AP2 VEGFA PIK3AP1 VASN SH3GL2 PLEKHA5 REEP1 TENM2 PPM1L MVP DHX9 TCN2 SLC24A3 GPATCH2L CCNB2 NCOR1 PTCH1 TLR7 FAM167B PFAS VANGL2 DCAF16 AOPEP RASAL3 JMY CCR5 SH3BGRL3 SUSD5 CD14 ZNF667 MATCAP2 SPICE1 ZMYM1 ZNF148 SASH3 TSPAN4 ANLN MCM7 DROSHA CNTLN AGTRAP FUOM ARID2 RAD18 HSPA4L SP4 CCDC14 CKS1B ESF1 AR ARMCX2 ISLR SUGP2 PLXNA4 NUP153 HLA-E CD8A BIRC5 SNAP25 RASL12 HOXC11 DHRS3 TCEAL1 CYB561 ARGLU1 MFAP5 GPX3 SNRNP48 ZNF33A ASB2 MSI2 TYROBP TIMP4 MT1M NEK4 ZNF658 PJA2 GLRX RASGRP1 SSTR1 CDC7 HMGN5 CXCL13 DENND1C SPC25 ANKRD50 ITGA10 ZBTB5 CD74 HLA-DMA RBM4B AOX1 ANPEP ZBTB41 ZNF232 SMARCC1 RGS1 KIF5C TMEM161B HELLS ICE2 RNASEH2A METTL4 UBR3 P2RY13 HSD3B7 TAF1 AQP1 ZNF292 PTGDS CCL23 ADA ZNF770 CA9 WDR6 RFX7 CDC42EP3 TBXAS1 BUB1B PDGFRL FAM111B RAI14 CASQ2 PCDHGA4 SRSF1 ACTL6A PIAS3 ICA1L TLR2 OXR1 PILRA DUSP1 CD86 IL1RN TTLL7 CDCA5 KIF18B HERC2 AFF4 LIG3 SCAPER ARHGAP25 MXRA5 LST1 HLA-DRA DTL RBBP8 FMNL1 GGTA1 SOX9 ZNF84 NR1D2 ANKRD46 ZNF644 FXYD5 LRRC1 EIF3C PTPDC1 RGS10 SPIN1 HTRA3 PTBP2 USP34 SLC12A8 FMR1 ZBED8 POLR1F USP27X AQR JPH1 RIMOC1 GNL3L EZH2 RASSF4 IPO5 DHCR24 DCAF12L2 C2 FBXO21 PGM2 CACNA1C INTS7 ADNP2 RAD50 BCL2 PSIP1 NCF1 APLNR CENPV SLC29A3 GGH EPC2 CSRP2 PAX6 L2HGDH DIDO1 SFRP4 LBR TMEM68 CXCL9 CD27 SGCG KLHL15 ARHGAP11A FAT4 KCNMB1 EDRF1 TXLNG HOXB7 PKP4 BRPF3 LRIG1 MMP2 GIMAP1 VGLL4 PTX3 EXO5 LMNB2 LCP2 MAD2L1 ALPK3 RNASE2 ALDH1A3 DMXL1 SIN3B IL15RA UBE2V2 SLC7A3 KMT2E ZNF551 FANCI SNRNP200 FAT1 GJB2 COMP STMN1 B3GALNT1 DEF6 PLAU CDCA2 ARHGDIB ARHGAP44 IL32 DMTF1 SHCBP1 KLHL23 CD53 ACYP1 CDK13 ANKRD22 HJURP GPAT2 GCH1 EPDR1 ZNF519 NINJ2 LMO1 TMC8 USP13 SETD6 MTNAP1 ZNF664 MIB1 ZNF420 CTSC FERMT3 BCHE MPDZ CCDC88A RGP1 EMILIN3 ZNF91 MND1 KCNG1 HOMER1 SS18L1 CDH3 SLFN13 SCAI ZNF112 GPRASP1 MIS18A CORO1A PTCHD1 EXO1 RALGAPA1 MME FAM20A RANBP6 AGO3 IGF1 CNOT6 KLHL4 CD48 BBX CSTF2 METTL3 ZBTB16 CDKN3 ALDH1A2 PI16 TIMELESS SMARCAD1 LRCH2 DOK3 CAPN6 STOX2 ZIC1 PHOSPHO2 KDM3B CD300A ZFP37 MAT2A DSTYK RASEF APOL1 RCOR1 LTN1 PIK3CD FOS LUM PRIM1 MED23 FUBP1 ZGRF1 JAK3 CBFA2T2 RFWD3 SLC61A1 HNRNPH1 GATA3 AASS ZNF502 ANO1 CTSV PGBD1 DNMT1 RIMS3 CXCL12 TMOD1 ITPR1 GIMAP7 CXCL2 MRC1 ARHGEF10 TRIM9 TLCD4 CD93 MED14 TTC33 C14orf132 PECAM1 CDT1 GABBR1 RNF169 SPI1 EYA1 GADD45B PRAME ASAP2 KLHL9 NIPAL4 CEP70 ACSL5 TRPC1 RBFOX2 PRMT5 MCM4 CMA1 CLOCK DCUN1D4 FEM1B CD72 LXN STAG2 CXCL10 ARL13B CTSS TPSAB1 MTMR4 ABLIM3 PCDH18 RENBP ATL1 AIRIM RABGAP1 GEMIN5 IL6 C1QL1 SEMA6A C17orf75 CD163 TIMP1 PLA2G7 INPP5D CSF2RB OAS2 PRDM10 ALDH1B1 EBF4 GIMAP2 PENK PCED1B RAD54B PLA2G15 EVC NCAPG2 SYT11 ZBED3 FNDC4 MYEF2 TGS1 PTCD2 CTSD GPR84 NUP133 LBP MTMR1 S100A10 STARD9 TMEM119 ZNF281 ARK2N PEG10 HOXC13 PPP1R12A DES NUDT11 BPTF NLGN1 ADH1B CEP55 ATP9A KANK2 SLC25A29 PRIMA1 METRNL POU2AF3 GPR137C PRKAB2 ELOVL2 WNT2 OTUD7B TTC14 FAM169A CREG1 EXTL2 HAS1 LMBRD2 YTHDC2 CAPN7 MKX ARRB2 PLTP UPF3B HAUS2 SERPINA1 CTXN1 TUB DPT CHERP SMPDL3A TMEM37 ZNF248 CDC42EP2 IFT80 GINS2 CCL26 ISG15 FAXC NKTR WNK3 SETBP1 CD33 SAMSN1 NFXL1 ZNF236 NPL SVIL TPSB2 PBRM1 PWWP2A CBLL1 RPRD1A ARNT2 BRCA2 PRIMPOL MDC1 OAF AKR1C1 SLC25A4 CHAMP1 ISOC1 ZNF518B ZNF354C CPAP ORC6 HMGCS1 CLEC10A PCP4 MAPKBP1 FBXO5 KMT2A SLC20A2 PHC3 CUL4B ACTN1 CEP152 L3MBTL1 DLG3 LYVE1 SAXO6 GPHN NEFL TRMT13 FBXL22 ERCC6L2 CREB3L1 TYMP CCNF CRACD SSBP2 POLH HSPA2 CDC6 KCNQ1 OIP5 ERI2 FLNA KCTD15 ZNF493 ZNF585A ZNF558 POLE2 CD79A ALMS1 MPP1 RAB11FIP3 SERPING1 ZNF462 FTL SMARCA1 CDC25C RMI1 KIFC1 ACTC1 FSTL3 PNP TCEA1 TUBGCP5 KIFC2 RAB9B ARL4C CD38 MBLAC2 ZSCAN29 KYNU APOD MEX3A GOLGA8A GFPT2 SPDL1 CXCL14 CCL13 DCX SV2A RPS6KA5 CD9 PPAT CD180 SERPINE2 TAF9B ROCK1 ZNF136 TSPAN2 CHD6 PTN GSTO1 TPR COL4A6 CD163L1 ADNP TEAD1 DCN MYO1F ASB7 RGS19 NBEA LY96 MED13L CRISPLD1 THEMIS2 GAS2 SYCP2 MKI67 SYNGR2 C2orf68 TET1 SERPINB2 ANKRD10 TPPP3 PABIR2 FBN2 SIX2 HYLS1 DTNA FAM199X TRO DPP7 FOXO6 GIMAP8 ACP5 KIF20A OGT DNAJB5 TUBGCP4 COCH BRD3 LIG1 MCOLN3 TSPO TPST2 SLC38A1 ZNF567 CLIC4 RTTN RFC3 DGKI TIGD7 TAF2 LGALS9 CTSW CETP C1orf162 RCCD1 SPAG5 CASP1 STIL RMI2 BDP1 MXRA8 CCND1 ZNF304 ANGPTL2 ZFX PCDHB14 KANK1 FANCA KAT6A VAMP8 SLC18B1 IL7R SENP1 KCTD3 ECM1 PDGFRA OAS1 ZNF776 SMC5 NETO2 TERF1 EMILIN2 MCM8 GBGT1 RAP1GAP2 GPX1 HOXA13 UBXN7 KDM6A EMP3 DSCC1 CEP350 ACTG2 FANCM PIK3R5 FKBP11 MLKL FKTN CARD16 MNS1 CHL1 CSNK1A1 RFC1 USP31 DHFR HLA-DMB CBX5 SBSPON RBM41 PLAC9 FGR CEP97 BTBD7 DRAM1 CAPG PCDH7 ITM2C CDAN1 CABLES2 GTSE1 ZNF12 TLR8 RNASE6 BRCC3 EMB ZNF606 SCML1 ADAMTS8 DSC2 PCM1 ZNF26 LILRB2 ZNF251 TSPAN31 STEAP4 AIM2 MBTD1 LCORL COL4A5 S100A4 FBLN2 BID ZNF367 ZFP1 TPM1 PLAUR RBM12B VEGFC MCM6 LSM11 CCL19 GINS4 PDE1C OTUD3 AKR1C3 WASF1 MTX3 IFITM1 RECQL4 ZNF320 ZNF346 RLF NDC80 PRPS2 CENPI TUBD1 DHRS13 PLEKHO2 PSAT1 ARHGAP9 KBTBD7 EEF1A2 DICER1 SUDS3 TGFB2 MAP3K8 PPP1R12B FBXO45 PSMC3IP NUP155 OXCT1 ACADM CTSG E2F1 ENO2 HBEGF PRKD1 NCAPH HOXC12 TIA1 TLR4 MEDAG ZNF160 ZFYVE16 TOP6BL MAGEE1 SUN1 ZC4H2 DUSP5 C1QTNF1 IFITM2 PDE3A POLD3 OSTF1 CNKSR3 ANXA1 YAP1 MEIS1 CDCA7L ZNF337 C5orf22 FAM217B PRPF39 GABBR2 ASF1B KIF3A IFITM3 CCNE1 PHC1 LRRC58 RASSF3 CD3D RGS18 RBAK CRYZ WFDC1 ZNF611 CDCA4 EGFL7 KIF15 UBE2T USP1 FAN1 PTAR1 INTS3 PHEX NCOA2 LILRB3 ABCD3 NAV2 SBNO1 PGAP1 BTAF1 SRSF11 TNFSF9 IRF7 ULK2 PDS5B IL10RA GTF2I CAMSAP2 DAAM2 COTL1 ISYNA1 CAMSAP1 C1R AOAH PEX1 EFEMP1 IGF2BP2 ADAP2 TEFM TOM1L1 WDHD1 ERCC4 SPHK1 CFD SACK1D FBP1 OSBPL6 FUCA1 OFD1 REV1 RAD1 NCF4 FAM184A TSPYL4 NCBP1 SNAPC3 GNAZ MSR1 ITM2A PBK AK1 RBM24 ZNF573 RAMP3 HLA-DPA1 CAAP1 GNE TOPBP1 WDR90 OMD GPSM3 RBBP5 ALPL MOXD1 NUDCD1 DDX46 HPGDS HCK CHAF1A IL1R2 MMP9 HLA-DQA1 SOWAHC CDKL1 OCRL PAXBP1 FOSL1 BRCA1 ANP32E XCL1 WAS CD209 GMNN PRKAA2 IL2RA EDN3 CCL8 BATF PIK3IP1 CLSPN C1QTNF6 MID1 HLA-DQB1 BARD1 CRMP1 RAMP2 BMP5 FBXO11 PCNA CLDN5 NFKBIE GPR20 SMIM3 DKK1 MTERF2 ARHGEF9 SYNE2 UBR1 LRATD1 GPR161 FAM13B ZBTB44 CCDC146 CLGN ZNF184 IL1R1 MYBL1 ADAMDEC1 SEMA6D CSRP1 RILP CKAP2L SLC47A1 TECPR2 ICAM3 AUTS2 ZNF43 TMEM209 MFNG ARPC1B BTBD3 GMPS LMNB1 SERPINE1 NEDD4 OASL STON1 VDR CMTM4 BAHCC1 ASH1L FBXO6 FAM131A ZNF704 ATAD2 DENND2D RANBP9 DONSON FABP4 CLEC4A ASPM TTLL5 CHPF PFN2 LAT2 SEMA3G ICAM2 YIF1B MBOAT1 EFCAB7 RRM1 CDC5L SELL ORAI3 APAF1 C1S FIRRM TUG1 CDKN2C TPX2 MAGI3 ZBTB26 KIAA0753 HECTD2 UBR7 PRPSAP2 EIF3L DHX35 PELI2 PPARG NEK2 PNISR TRIM33 NEMF TEX30 RCOR3 KLHL27 ZWINT PI15 NIPA1 RCSD1 PHF13 CTSH CCR1 PRRC2B EBPL NFASC THAP10 KNSTRN HLTF MACF1 TNPO2 LMOD1 NPC2 PLAAT4 XG RNF38 CCDC15 C5AR1 ARMC1 ARHGAP4 CHEK1 FANCG PAMR1 MZB1 CFI VNN2 PCOLCE MAP2K4 ATL2 NEURL1B GNLY MCM3 ADCY1 GATAD2B SP3 MCM10 ITGB3BP GZMB MT2A TRIM46 IL17B CD36 MS4A4A
Column: DataSheet_1.xls-Table_S3-Table_S3_2183_DEGs_log2FC_0_5_and_FDR_0_05_by_comparing_the_two_m6A_modification_patterns
Caption: m6A modification pattern-related DEGs, 141 prognosis-related genes were identified by univariate Cox regression ( **Table S7**)  Identification of prognosis-related genes were identified by univariate and multivariate Cox regression  Click here for additional data file

Genes (563): FGR CD36 MS4A7 MNDA VAMP5 PSMB10 LRRC32 JAK3 C16orf54 CD300LF ZNF471 S100A8 CSF2RB TMEM176A ZNF385A ZNF711 SALL2 MAP3K8 GSTO1 TLR2 OSTF1 F13A1 GZMB CTSD RARRES1 CCR5 KIZ CPVL ENG FCER1G KYNU NKG7 FPR1 NCF2 OAS1 GPX1 ZNF793 MS4A4A LILRB4 LY86 HLA-E ARHGEF9 C2 MMP19 FTL ACE LST1 CETP MYO1F C1orf162 EVI2A ARPC1B AMPD3 CYBA TMEM37 IFI35 CCL23 EEF1A2 S100B SMIM3 C3AR1 GBP5 FAM167B RGS19 DOCK2 IRF7 CARD6 GABBR1 KLF2 CCNB1IP1 FBXO6 ISYNA1 SPI1 SLA GJA4 NNMT APOE NTN4 PARP8 HMGN5 CCL2 CSF1 CEBPB GYPC LSP1 SERPINE1 HSD3B7 IGSF6 ALOX5AP FGFR2 C1QC ISG20 CCL18 CXCL9 VNN2 LGALS2 SLC15A3 CD38 RGS18 LILRB3 COXFA4L3 TYROBP TNFRSF1B CFB PPARG CHST7 LILRB5 NRROS SLC29A3 CCL8 HPGDS LYZ EVI2B FBP1 BIN2 ARHGAP9 HCST RASGRP1 ADAP2 GZMA CD300C TSPAN33 MFNG SLCO2B1 CD163L1 CD48 APBB1IP CD209 GIMAP2 HLA-DMB CD163 C1QA LXN ANKRD22 AGTRAP ARHGAP25 CTSZ KLHDC7B GNA15 ACSL5 FOXO6 HBEGF SLC12A8 C3 GLRX ARHGAP30 C1R CFD PTPRC DEF6 SYK CTSW GPR171 CD3D TNFSF10 TLR8 PYCARD SLC2A5 PEG3 GMFG CR1 BATF LMO2 GGT5 HLA-DQB1 EBF4 DOK2 SRGN PTAFR CLEC2B AOAH IL10RA S100A16 CARD16 DENND1C HLA-DPB1 DOK3 CLEC4A TPPP3 RHOG EMB STEAP4 IGLL5 SMAD9 IRF8 OASL PROM1 CYTIP IKZF1 ICAM1 CSF1R PTPN6 PECAM1 FMNL1 PIK3R5 CMTM4 HAS1 XPNPEP2 RELB IFITM1 C1S XCL1 TMT1B NCKAP1L IL1RN SASH3 CCR1 SERPINB1 HCK EMILIN3 CST7 ARL4C LILRB2 GBGT1 FUOM CD72 GIMAP7 FCGR2A CSF3R S100A4 NINJ1 GPR183 NAAA TNFAIP2 PARVG RENBP BCL2A1 CD2 CD3E PIK3CD TBXAS1 CXCL13 LGMN CSF2RA CD37 SIGLEC1 BEND5 IRF5 IL1R2 SLAMF8 LYN PLA2G7 ADAM28 CD55 S100A9 RASSF4 SERPING1 CCL5 ABLIM3 SELPLG ABCG1 RNASE6 IGFBP6 GPR84 SERTAD4 SV2A RGS1 CD8A IL17RD TNFSF13B CTSB CXCL1 CLEC10A PLEKHO2 GIMAP6 PSTPIP1 ACP5 MT2A IL32 MRC1 SH3TC1 GZMK IFI27 PILRA EMP3 CCDC80 ITM2C PHF11 ITGB2 KCNQ1 CD74 S100A6 CCL4 DSC2 CCL19 LGALS9 MS4A6A ARNT2 AJUBA THBS2 APOL1 FUCA1 ARHGAP4 KLRB1 IRAG2 IL2RG SNX20 RNASET2 CD69 CD180 MYO1G PROCR LRCH2 MSR1 IL15RA CD93 THBD LILRB1 ARHGDIB PRF1 GPX3 PLAU MILR1 CCL26 CYBB CD28 RCSD1 IL2RA ACKR1 CD79A HTRA3 SELL CMKLR1 GIMAP8 GGTA1 SAMSN1 MZB1 TIMD4 RAC2 IL1B VSIG4 BTK CYB561 VDR C5AR1 RHOH LGALS3BP HLA-DMA ABRACL CLEC4G CASP1 NFKBIE IL18 VEGFC CD4 S100A10 AIM2 TMC8 FAM20A NINL ADA TUB CAPN6 HLA-B SLAMF7 EPSTI1 CASP4 CFH RASL11B INPP5D FXYD5 CBX2 CD40 FCGBP BLVRB HLA-DRA HSPA6 TLR7 PIK3AP1 SPOCK2 GPR34 APOL3 NCF4 SKAP1 IL6 SIGIRR SOCS3 LAPTM5 GNLY SCARA5 CD300A IRF1 SLC7A7 PCDH12 PI3 MLKL TLR4 ECSCR SMPDL3A RASAL3 RBM47 MKX TCN2 HMOX1 CD247 CREG1 IL2RB CTSS HLA-DQA1 CTSV MPP1 CD53 TNFSF8 TYMP TMEM176B THEMIS2 SCO2 LCP1 CSTA EFEMP1 FGD3 MX2 EMILIN2 LYL1 ITGAL RGS10 CD86 DRAM1 ARRB2 FOLR2 NPC2 SECTM1 MEDAG FCGRT TET1 KCNJ5 SCN1B PCED1B ANXA1 UPP1 STAT4 ZC4H2 CRMP1 DENND2D CD52 C1QB SYNGR2 LCK LTB CST3 PPFIA4 CXCL10 MID1 FCGR2C RNASE2 HLA-DPA1 CD84 AIF1 TBC1D10C RILP NFATC2 TFPI GPSM3 RAB20 CTSH SH3BGRL3 DAB2 ICA1L ANGPTL4 FBLN2 FCGR2B ICAM3 CCL13 GIMAP4 GIMAP1 PLAAT4 NR1H3 CDC42EP2 NCAM1 OAS2 PNP APOC1 TIMP1 BST2 LYVE1 VAMP8 ECM1 RNASE1 CD33 NEURL2 TIPE2 PODN P2RY13 CTSC CORO1A DUSP2 TRO IL7R NPL IFITM3 S100A11 STAB1 UCP2 IFITM2 ICAM2 PLA2G15 CCRL2 IGSF3 SERPINA1 LY96 HK3 IDO1 ZNF667 NINJ2 KLF4 MARCO DKK1 TGFB2 GATA3 ADAMDEC1 AFF3 HLA-DOA COL2A1 LAIR1 CXCL16 TPST2 GPR160 WAS NCF1 SLC31A2 PLEK PLTP PLBD2 COTL1 ISG15 CD27 ACVRL1 LCP2 ACP2 PRPH MEX3A CPM FPR3 SEMA6A FCN1 ANPEP CEBPD ITGAM LAT2 CENPV VANGL2 FERMT3 GCH1 CLDN5 RAMP3 RAVER2 ALOX5 GPR65 PLAUR PTX3 VAV1 CXCL6 HCLS1 SERPINB9 LRRC25 MPEG1 CD14 CYTH4 IGFLR1 HAVCR2 GZMH CTXN1 MVP
Column: DataSheet_1.xls-Table_S4-Table_S4_Immunity_Metabolism_Stemness_phenotype-related_genes

Genes (315): STK38L SPECC1 CCND1 ARG2 FSTL3 CDKL1 PRR5 IGF2BP2 PPM1L POU2AF3 EMP1 CCDC146 MPP7 FAM184A LPP MYOC RBM24 SLMAP ZBTB16 TMEM200B BID AOPEP CSDC2 FLNA C14orf132 CFL2 FAXC TTLL7 TCEAL2 AKAP5 KIF5C COL5A3 AKT3 DCX PDPN DACT3 TMEM245 PAK3 RASSF3 SMOC1 LAMA3 COL4A6 RAB9B CLMP PTBP2 MAGI1 PCP4 CLEC11A RASL12 AGL SYT11 MMP2 ATL1 METRNL SLC20A2 GJC1 TJP2 PCOLCE FKBP11 LUM HSPB3 DIRAS1 RNF150 GRIK5 KLHL42 TSKU GKAP1 KCNMB1 TPM1 SUSD5 SIRAL2 MTCL1 SLC22A3 ARHGEF26 RAMP1 PI15 REEP1 KIFC2 TNNT3 ADAMTS8 PPM1E DENND2B ALDH1B1 PTGES SBSPON ADCY5 ISOC1 FBXO32 TACC2 THSD4 THY1 PTCHD1 ST6GAL2 MYOCD LHX2 VASN SETMAR CXADR PDE3A ANGPTL2 RAB15 PBX1 PDGFRL CSPG4 GNB5 WFDC2 CDIN1 RIMS3 NHS FOXF1 RYR3 SNAP25 GRIN2A SSTR1 CAP2 TMSB10 EDNRA KLHL13 CCDC69 AKAP1 ENO2 SLC47A1 FNDC4 ACTA1 TEAD3 KDELR3 SIX2 PRUNE2 CAND2 BCHE DIXDC1 SLFN13 CSRP2 C3orf70 LBR MXRA8 TNC FAM131A RABGAP1 DOCK3 CPXM2 B3GALNT2 CASQ2 TMEM119 L3MBTL1 TMOD1 LDOC1 CNN1 HSPA2 CD9 SERPINF1 TNFAIP6 ACTN1 ACTC1 ADAM22 EVA1B NTF3 PHOSPHO2 MYEF2 NIPAL4 PPP1R3C PPP1R12B MME MICAL3 ITPR1 NAV2 OAF KLHL23 DCAF12L2 TCEAL1 EPHB1 ANO1 RIMS2 JDP2 PCSK1 GABBR2 TRIM46 C8orf88 PDE5A TLE2 CREB3L1 TSPAN2 TANC1 TPD52L1 RPS6KA5 GPR161 KCNH2 PGM5 ALPL HSPA4L NFASC SVIL PTPN3 SLC24A3 ADAMTS2 DES PCDH7 DMD SH3GL2 PTPRF PELI2 CMTM7 DAAM1 PPP1R14C VLDLR SYNM CDC42EP5 RCN3 PRIMA1 TLCD4 ADAM19 FBXL22 CERCAM KANK2 NEURL1B RPE65 KCNN2 NPNT SYNE2 SIRPA PDE4D ITGA8 GNAZ SORBS1 FEM1B PRKAA2 FAT3 CDC42EP3 TOM1L1 PLAC9 TSPAN4 DGKI PDGFRA FERMT2 NKX2-5 CHPF SLC38A5 CDH3 YPEL1 YIF1B ACTG2 MEIS1 ASB5 PHKA1 PLBD1 SLC25A4 VPS13A PLXNA4 EPPK1 PAPSS2 SYNPO2 MATCAP2 LONRF2 MYH11 HSD17B6 LMO1 SNED1 PHEX MAPKBP1 SLC61A1 SLC7A3 DTNA IGFBPL1 DNAJB5 RNF38 CALD1 FZD6 TNFSF9 PAWR ASB2 TWIST2 MXRA5 PPP1R3E LSM11 KANK1 EOGT METTL1 CD248 IL17B COL4A5 EBPL PALLD CACNA1C B3GAT2 DCN TRIM9 MACF1 C1QL1 MEIS2 TXNDC16 LRIG1 PPP1R12A SLC38A1 SHROOM3 PDE1C AR CSRP1 WFDC1 TRAF5 NRXN3 LRATD1 TRIM45 STON1 ALPK3 DHRS13 CHRDL2 JPH2 GFPT2 PLCB4 MYLK S1PR3 LMOD1 HEY2 ITGB1BP2 IGSF9B
Column: DataSheet_1.xls-Table_S4-Unnamed_4

Genes (284): BIRC5 FANCD2 TRIP13 CENPH ERI2 DHCR24 IQGAP3 NDC80 FANCE RAD51AP1 KIF15 NCAPD2 OXCT1 C18orf54 UBE2C POLE2 GINS2 C9orf40 CEP78 ARHGAP11A PRPF3 ITGB3BP KIF23 KIF20B CDC45 CENPK LMNB2 WDR62 PLK4 BARD1 SPC25 NDE1 POLD3 SLC25A40 TMEM97 CENPL RFWD3 MCM2 RRM1 CCNF KNSTRN CENPF ASPM PSPH ORC6 TMEM106C TCF19 PARP2 CKAP2L BRIP1 SCML1 ATAD2 UHRF1 RASEF RMI1 ANLN MNS1 CDCA4 UBE2T FIRRM CDCA7L HJURP CDKN3 GINS4 LMNB1 ECT2 CDC25C CHAF1B GGH MCM3 FANCG RRM2 MCM10 BLM SMC4 KLHL4 TTK KIF20A PRR11 CCDC15 TPX2 KIF18B NUSAP1 CEP70 TOPBP1 MCM6 EZH2 CDC6 SCML2 ZNF700 SMC2 TOP6BL DNMT1 LCORL RNASEH2A PCNA GMNN SKP2 PAQR4 CCP110 E2F1 PABIR2 CDCA8 BUB1B ACYP1 MCM8 UPF3B PRPS2 NCAPG RAD54B HMMR SPIN4 CDC20 C21orf58 NCAPG2 FOXM1 CSTF2 TIPIN RBBP7 KIF4A PBK CENPE MYBL1 SPATA18 AURKB CCNA2 TFDP1 MCM4 STIL BRCA1 CENPI DSN1 C1QTNF1 ZWINT C4orf46 GEMIN2 CDCA3 TYMS OSBPL6 CDCA5 RAD54L DTL MAD2L1 USP13 PRIM1 WEE1 RFC3 MIS18A GTSE1 CCNE1 NEIL3 ERCC6L KIFC1 CDK8 WDHD1 PRC1 CDKN2C STMN1 MND1 CKAP2 ACAT2 MCOLN3 THAP10 KNTC1 KIF2C EME1 KIF14 CABLES2 RAD18 MKI67 GPSM2 DDIAS DDX11 AURKA CLSPN CTPS1 PMAIP1 DSCC1 NEK2 DNA2 PHF13 DBF4 DHRS3 FBXO5 CHEK1 CDK1 PFN2 CCNE2 ZNF232 DHFR SSX2IP KIF11 POLA1 PIK3IP1 INTS7 CCNB2 HYLS1 NCAPH RBBP8 RACGAP1 ZNF93 DEK EXO5 CEP55 FEN1 HMGB2 C5orf34 NUF2 PSAT1 HAUS5 CDCA2 WDR76 ASF1B FANCI DLGAP5 CKS1B CDCA7 ZNF367 FAM111B CENPU LIG1 USP1 E2F7 GMPS RECQL4 ZGRF1 POLQ MCM7 COCH TAF5 EXOSC2 TOP2A DIAPH3 NCAPD3 CKS2 CENPN HELLS NASP SPAG5 CEP152 DEPDC1 EXO1 ANP32E CPAP OIP5 E2F8 BUB1 RCCD1 DEPDC1B SHCBP1 DONSON FBXO43 TUBGCP3 SPC24 TMPO TEX30 GINS1 PHF19 BRCA2 CDC7 CHAF1A CDK2 CKAP5 PAX6 POLE PSMC3IP CDT1 TIMELESS FBXO45 PSRC1 FANCA RFC4 KIF18A SPDL1 CEP85 RMI2 CCNB1 TROAP MELK PLCXD1 SACK1D EGFL7 ESPL1 DCUN1D2
Column: DataSheet_1.xls-Table_S4-Unnamed_8

Genes (197): FCGR2B HMGN5 KIF20A IL6 DES CD4 DLGAP5 CCL18 C1S EFEMP1 CST7 SIGLEC1 ZNF711 HTRA3 MMP9 IGFBP6 FBLN2 TNFAIP6 FANCI KIF18B FERMT3 MS4A4A SCARA5 PRF1 VSIG4 CD163 NCAM1 ANLN KIF11 CCL13 THY1 CD209 TIMD4 BUB1 F13A1 ANPEP BCL2A1 PRC1 CENPF TRIM45 IL10RA GPRASP1 CD52 SERPINA1 GZMK LGALS9 BRIP1 SACK1D E2F7 CFD CDCA7 PPP1R12B MEDAG TMEM176B TPX2 PLAUR RNASE1 MRC1 MYH11 CXCL14 DPT IL32 C3 FCER1G C1QA CPA3 SFRP2 TOP2A CCL21 PLAU KIF23 FIGNL1 MS4A6A PLAC9 C8orf88 CSTA CTSC CD2 ZNF367 KIF15 NUF2 RBM24 S100A9 TCEAL2 HLA-DMA FPR1 LUM AIF1 EZH2 SERPING1 RARRES1 TNFSF13B RNASE6 CXCL13 ITGA8 S100A4 C3orf70 CCNE2 CORO1A MYBL1 FOLR2 ASPM LILRB5 IGLL5 FABP4 TPSAB1 BUB1B IL2RG ITGB2 HLA-DMB CCL5 LRRC32 ACKR1 CENPE MPEG1 ATAD2 RAC2 CCL19 SELL COL4A5 PTGES TYROBP PLA2G2A GMFG PTPN6 SPIN4 PEG10 C1QB SMC4 HCK C1orf162 TTK SASH3 RASSF4 S100A8 CD248 CXCL1 CLEC4G CD74 TPSB2 NCF4 CCL8 SYNM TMEM176A RMI1 SBSPON CYBA VAMP8 PLTP CD14 ALOX5AP LYVE1 PLEK SERPINF1 RCN3 LY86 CSF1R CSF2RB KIF14 EVI2B NUSAP1 MYH10 GGTA1 LAPTM5 DEPDC1 CAP2 AKR1C1 C1QC CD53 IL17RD NAV2 STAB1 CCL4 HCST SLAMF8 PTX3 DCN DOK2 LAIR1 HSD3B7 ACP5 KLHL23 HCLS1 PCP4 IFI27 ARL4C CD3D SFRP4 MYOCD CXCL10 C2 ADAMDEC1 MARCO KIF4A APOD GZMA C1R
Column: DataSheet_1.xls-Table_S6-Table_S6_204_DEGs_log2FC_1_and_FDR_0_05_by_comparing_the_two_m6A_modification_patterns

Genes (137): GZMK PRF1 IL10RA CXCL14 FERMT3 SBSPON FIGNL1 MPEG1 KIF4A CXCL1 C3 LUM CCL5 AIF1 FBLN2 FOLR2 MYOCD KIF15 TCEAL2 IGLL5 HLA-DMA PRC1 APOD NAV2 DLGAP5 HTRA3 KIF14 HMGN5 CD2 CD14 ATAD2 TPX2 EZH2 PLEK KIF11 CSF1R C1QA MYH11 SPIN4 TMEM176B IL2RG SERPING1 PTPN6 MYBL1 FABP4 PCP4 CENPF F13A1 ZNF711 RARRES1 TPSAB1 TIMD4 NUF2 CAP2 ACKR1 FANCI PLTP SACK1D CCL18 DOK2 SELL TOP2A CD4 C1S CXCL10 LAIR1 CD3D NUSAP1 KIF18B C1R CD209 NCF4 TNFAIP6 AKR1C1 PLAC9 CCNE2 IL6 IGFBP6 PLA2G2A GZMA BRIP1 SFRP4 ANLN DEPDC1 IL32 SERPINF1 TRIM45 LGALS9 RBM24 CCL4 PTGES HCST KIF23 DPT CD248 RNASE1 BUB1B RASSF4 IFI27 ZNF367 CCL8 CFD LY86 SIGLEC1 SMC4 BUB1 ITGB2 E2F7 TPSB2 KIF20A MS4A6A DCN HSD3B7 SFRP2 CSF2RB KLHL23 LRRC32 S100A4 CD52 CENPE TMEM176A LYVE1 LILRB5 SCARA5 MEDAG ITGA8 SASH3 ASPM C8orf88 TTK CCL19 RMI1 GGTA1 CDCA7 EFEMP1 VAMP8 CPA3
Column: DataSheet_1.xls-Table_S7-Table_S7_prognosis-related_genes_were_identified_by_univariate_Cox_regression

Genes (136): APOD CD209 LY86 CXCL1 CD248 DEPDC1 MYOCD SFRP4 AIF1 TRIM45 GZMK RASSF4 PLEK NUF2 MS4A6A EFEMP1 HSD3B7 ITGA8 KIF11 CCL18 E2F7 ANLN SPIN4 TMEM176A TNFAIP6 SACK1D CCNE2 FBLN2 AKR1C1 C8orf88 FIGNL1 IGLL5 CD2 PLAC9 KIF20A CSF1R CPA3 SBSPON LGALS9 PLTP CXCL14 MYH11 RARRES1 C3 BRIP1 LILRB5 MYBL1 SASH3 EZH2 BUB1 CD52 KIF23 CCL8 DLGAP5 CDCA7 PTGES TCEAL2 SERPING1 GZMA KIF18B CENPE TMEM176B CAP2 DPT CD14 FANCI ACKR1 CXCL10 DCN PLA2G2A ZNF367 GGTA1 FOLR2 IGFBP6 ASPM HCST NUSAP1 KIF14 TPSB2 ITGB2 RBM24 FABP4 IL32 RNASE1 IL6 PTPN6 C1R KLHL23 CCL19 S100A4 F13A1 LRRC32 DOK2 C1QA CCL4 LYVE1 TPSAB1 HTRA3 CSF2RB SCARA5 KIF4A CFD MEDAG TIMD4 IL10RA CD3D IFI27 ZNF711 TPX2 PRC1 RMI1 SFRP2 C1S CENPF ATAD2 LUM KIF15 CD4 CCL5 HMGN5 SIGLEC1 FERMT3 PCP4 VAMP8 SMC4 TTK LAIR1 PRF1 SELL NCF4 IL2RG SERPINF1 TOP2A NAV2 BUB1B MPEG1
Column: DataSheet_1.xls-Table_S7-Table_S7_prognosis-related_genes_were_identified_by_multivariate_Cox_regression

Paper: PMC8739240
